Gene lists read by software from the paper's tables and supplementary files (Rummagene). Names were converted to human gene symbols, whatever the organism studied; row order is not kept.

Genes (8): CDK2 NANOG POU5F1 RUNX3 SOX2 TERT TP53 VEGFA
Column: pone.0009026.s006.doc-0-Gene_name
Caption: converted DNA was amplified via polymerase chain reaction (PCR) or designed with MethPrimer (http://www.urogene.org/methprimer) (**Table S1**)  Bisulfite sequencing primers used in this study.(0.07 MB DOC)  Click here for additional data file

Paper: PMC2817727
